Paper: PMC13685006
Gene lists read by software from the paper's tables and supplementary files (Rummagene). Names were converted to human gene symbols, whatever the organism studied; row order is not kept.

Column: v1.xml-Table_1-Cytokine_Inflammatory_Biomarker
Genes (8): CXCL5 CCL27 CCL17 CXCL13 CCL23 IL6 CRP CXCL6

Column: mmc1.pdf-0-TRL_remnant-
Genes (20): PLA2G10 BPIFB1 CCN1 CCL27 TNFRSF12A ELN PON3 CLUL1 MXRA8 PON1 IL32 CD4 AGRP CCL23 PTH VMO1 NPY SMOC1 LDLR MFGE8

Column: mmc1.pdf-0-Lp_a_-related
Genes (20): AGRP CXCL6 TNFRSF12A CXCL13 SMOC1 LGALS4 C9 SNCA PTH CCL23 PLA2G7 PAMR1 NPY CHMP6 SYAP1 ASPN CCN1 CCL27 HHEX GPR37

Column: mmc1.pdf-0-LDL-related
Genes (20): GCG PLA2G10 GPR37 ANGPTL3 BGLAP PLA2G7 CD4 LDLR CCL27 HMOX1 BRK1 AGRP FGFBP1 APOF APOE S100P PDGFC TFPI GRP LPA

Column: mmc1.pdf-2-Unnamed_0
Genes (36): CCL3 CXCL11 CCL13 CCL22 CCL4 CCL21 CCL8 CCL7 CXCL8 CCL27 CCL23 CCL11 CXCL17 CXCL1 CCL17 CCL16 CCL28 CXCL10 CXCL12 CXCL16 CCL15 CCL2 CXCL13 CCL25 CCL26 CXCL5 CCL14 CCL24 CCL18 CCL20 CCL19 CXCL9 CXCL3 CXCL6 CCL5 CXCL14

Column: mmc1.pdf-4-Chemokine
Genes (6): CCL23 CXCL5 CXCL13 CCL27 CXCL6 CCL17
